Source: Rummagene, which extracts columns of genes from supplementary tables. Genes are given as human symbols even where the study used another organism, and not in the table's order.

Genes (15): BANF1 DDB1 DDX21 H2AZ1 HNRNPU LMNA LTBP3 NUDC PABPC1 SSRP1 STIP1 SYK TOP2A TOP2B UBE2O
Column: 658.nxml--Uniprot_ID

Paper: PMC3937091
